Source: Rummagene, which extracts columns of genes from supplementary tables. Genes are given as human symbols even where the study used another organism, and not in the table's order.

Genes (25): ADAMDEC1 AKR1B10 CXCL10 CXCL13 DEFB4A GZMB HPSE IFI6 IL36G ISG15 KYNU MMP1 OAS1 OAS2 OASL PI3 RSAD2 S100A12 S100A9 SAMD9 SERPINB13 SERPINB3 SERPINB4 STAT1 TCN1
Column: NIHMS492171-supplement-1.pdf-0-Symbol
Caption: with the IL-17-regulated pathway (Guttman-Yassky et al., 2008), and quantitative RT-PCR confirmed this relationship (**Supplementary Figure 1**)

Genes (34): AIM2 APOBEC3A ATP12A BCL2A1 CXCL1 CXCL11 CXCL9 GZMA HERC6 IFI44 IFI44L IFIT1 ISG20 KLK6 KRT16 KYNU LCN2 LTF MX1 OAS1 OAS3 PLAC8 RGS1 RIGI RRM2 RTP4 S100A7 S100A8 SAMSN1 SELL SPRR3 STAT1 TYMP XAF1
Column: NIHMS492171-supplement-1.pdf-1-ISG20
Caption: with the IL-17-regulated pathway (Guttman-Yassky et al., 2008), and quantitative RT-PCR confirmed this relationship (**Supplementary Figure 1**)

Genes (30): BST2 C1QB CCL8 CD2 CHI3L2 CHRNA9 CXCR4 CYBB DSC2 EGFL6 FYB1 GNLY GZMK HYAL4 IDO1 IFI27 IFI44 IFIT3 IRF7 MCL1 MMP9 MX2 PLA1A PRKCQ PTPRC RGS1 SERPINA1 SRGN STAT1 TLR7
Column: NIHMS492171-supplement-1.pdf-2-MPZL2
Caption: with the IL-17-regulated pathway (Guttman-Yassky et al., 2008), and quantitative RT-PCR confirmed this relationship (**Supplementary Figure 1**)

Genes (28): CCR1 CD8A CH25H CXCR2 CXCR4 FYB1 GBP1 GNLY GPR183 HERC5 IL7R LIPG LYN MS4A1 PLEK POU2AF1 PTPN22 SERPINA1 SLAMF7 SLC7A11 SP110 SPRR1A SPTLC2 STAP1 STAT1 TFEC TYMP WNT5A
Column: NIHMS492171-supplement-1.pdf-3-TDO2
Caption: with the IL-17-regulated pathway (Guttman-Yassky et al., 2008), and quantitative RT-PCR confirmed this relationship (**Supplementary Figure 1**)

Genes (32): APOL1 APOL6 AREG BMAL2 C1QA CCRL2 CD28 CD48 CD86 CRTAM CXCL2 FOSL1 GALNT6 GPR65 ICOS IFIH1 IL24 ITGAL KIF21B KLRB1 MMP3 MS4A1 OAS2 PRF1 PTPRC RGS20 SP110 SPCS3 SPTLC2 STAT2 USP18 ZBP1
Column: NIHMS492171-supplement-1.pdf-4-LILRB2
Caption: with the IL-17-regulated pathway (Guttman-Yassky et al., 2008), and quantitative RT-PCR confirmed this relationship (**Supplementary Figure 1**)

Genes (31): ADAM19 CCL2 CCL20 CCR1 CCR7 CD3G CD69 CKAP2 CLEC7A ELL2 FCMR GPR171 IFI16 INA JCHAIN KLK10 KMO LAIR1 LY86 LYN MME NKG7 PKP1 SAMHD1 SERPINB13 SERPINE1 SOD2 SP140 TGM2 TNFRSF17 XCL1
Column: NIHMS492171-supplement-1.pdf-5-CYBA
Caption: with the IL-17-regulated pathway (Guttman-Yassky et al., 2008), and quantitative RT-PCR confirmed this relationship (**Supplementary Figure 1**)

Genes (36): BIRC3 CCL5 CD38 CD3D CD53 CD86 CNTNAP2 CXCR4 CYBB CYTIP DOCK2 FAM20B IFI35 IL18RAP IL1B IRF1 ITGAX KCNJ15 KMO KRT6B LAMP3 LAPTM5 MS4A4A MYO1B P2RX5 PTPRC RIT1 SERPINB13 SLC12A3 TIGAR TNFAIP6 TRIM14 UPP1 WIPF1 ZBED2 ZC3HAV1
Column: NIHMS492171-supplement-1.pdf-6-IGL
Caption: with the IL-17-regulated pathway (Guttman-Yassky et al., 2008), and quantitative RT-PCR confirmed this relationship (**Supplementary Figure 1**)

Genes (31): C3AR1 CARHSP1 CCL5 CD163 CDK5R1 DCTN5 FCGR3B FPR1 FYB1 HSP90B1 IL2RG ITGA4 LAG3 LCP2 LILRB4 LTB MEFV NADK PLSCR1 SCO2 SEL1L3 SELE SERPINB9 SNX10 SOCS1 SP110 SPRR1B STEAP4 TRANK1 TRIM14 TRIM22
Column: NIHMS492171-supplement-1.pdf-7-WARS
Caption: with the IL-17-regulated pathway (Guttman-Yassky et al., 2008), and quantitative RT-PCR confirmed this relationship (**Supplementary Figure 1**)

Genes (30): ADAM10 ALOX5AP C6orf62 CD79B CXCL8 CXCR6 FOXF1 HESX1 HS3ST3A1 IFIT5 IL36RN IRF8 ITK KLRK1 KRT6A LCK LILRB1 NDC80 NR4A3 PLSCR1 PRKCQ PTGS2 RHCG SLC6A14 SPP1 STAT1 THEMIS2 THY1 TNFAIP3 TNFAIP6
Column: NIHMS492171-supplement-1.pdf-8-IGHM
Caption: with the IL-17-regulated pathway (Guttman-Yassky et al., 2008), and quantitative RT-PCR confirmed this relationship (**Supplementary Figure 1**)

Genes (32): ADAM28 ADAP2 BIN2 CD180 CST7 EAF2 HLA-DOB IGSF6 IL32 KPNA3 LCP2 LGALS3BP MMP12 PIM2 PNP PPIF PSME3 PTHLH PTP4A1 RAB27A SASH3 SEL1L SFT2D2 SH2D1A SLC16A1 SLC16A3 SP100 TAP2 THEMIS2 TNFRSF21 YME1L1 YOD1
Column: NIHMS492171-supplement-1.pdf-9-AOAH
Caption: with the IL-17-regulated pathway (Guttman-Yassky et al., 2008), and quantitative RT-PCR confirmed this relationship (**Supplementary Figure 1**)

Genes (35): AGPS ARHGAP25 C2 CASP1 CD24 CD27 CD36 CYLD DDX60 EVI2A FAIM2 FBN2 GFI1 GPR18 GPX2 GSDME HAL IFIT5 IGF2BP3 KLRD1 LGALS2 LILRB3 MARCHF1 NMI PTHLH RAB27A RAB29 RIPOR2 RUBCNL SEC24A SEL1L3 SLC16A1 STK17B UBE2L6 WNT5A
Column: NIHMS492171-supplement-1.pdf-10-EPHB2
Caption: with the IL-17-regulated pathway (Guttman-Yassky et al., 2008), and quantitative RT-PCR confirmed this relationship (**Supplementary Figure 1**)

Genes (34): ANGPT2 APOL2 AURKA BANK1 CCR5 CD37 CEP55 CFLAR CORO1A CTSW ETNK1 FMO2 FUT2 IFIT2 IKZF1 KLK13 KLRD1 LAMP5 LGALS9 LY96 LYN MCL1 NRAS P2RY6 PGF PSME3 PYHIN1 SERPINB13 SLC16A1 SLC5A1 SP140L SYT11 TNFRSF21 WIPF1
Column: NIHMS492171-supplement-1.pdf-11-BLM
Caption: with the IL-17-regulated pathway (Guttman-Yassky et al., 2008), and quantitative RT-PCR confirmed this relationship (**Supplementary Figure 1**)

Genes (32): C21orf91 C5AR1 CKS2 CTSB ETV7 GCH1 GLUL GZMH IFI30 IGF1 IL15 IL1B KMO LRP8 MCL1 MS4A6A NCF4 NUP50 PIK3CD PTPRCAP SLAMF1 SLC7A1 SLC7A7 SLFN12 SPOCK2 SRGN TCL1A TLR2 TNFSF10 TRIM38 UBA6 ZIC1
Column: NIHMS492171-supplement-1.pdf-12-UGGT1
Caption: with the IL-17-regulated pathway (Guttman-Yassky et al., 2008), and quantitative RT-PCR confirmed this relationship (**Supplementary Figure 1**)

Genes (35): ANP32E CCNA2 CCNE1 CFLAR CYRIA DDX3X ETNK1 EVI2B GLIPR1 KIF2A MNDA N4BP1 NADK NCF4 NOD2 NRIP1 PARP12 PGK1 PMAIP1 RAB31 RASGRP2 RRM2 RUBCNL SELP SLA SLAMF8 SLC15A3 SLC16A6 SMC3 SP100 SS18 TGM1 TPBG TRAF3IP3 WWTR1
Column: NIHMS492171-supplement-1.pdf-13-PTPRO
Caption: with the IL-17-regulated pathway (Guttman-Yassky et al., 2008), and quantitative RT-PCR confirmed this relationship (**Supplementary Figure 1**)

Genes (37): ABCG2 ACAP1 AMD1 APOBEC3G ARF3 BAX CASP1 CD47 CD83 CDH3 CFLAR CLCA2 CYB5R4 DHFR DSC2 EREG FCER1G ILRUN IRF9 KLK13 KLRF1 MAPRE1 MR1 NEB OSBPL3 PANX1 PLAAT2 PLEK PSMB9 PTX3 SLC7A11 SMCHD1 SULF1 TCL1A TENT5C TPX2 TRIM38
Column: NIHMS492171-supplement-1.pdf-14-LCK
Caption: with the IL-17-regulated pathway (Guttman-Yassky et al., 2008), and quantitative RT-PCR confirmed this relationship (**Supplementary Figure 1**)

Genes (38): ABCC1 AEN CD22 CD3E CDV3 CLEC2D COL4A3 CSF2RB CYTH4 DDX3X DENND1C EDEM3 FPR3 GLIPR1 GMFB H3C10 IRAG2 KRT6B LILRB1 LNPEP MKI67 MOB1A NCKAP1L NFATC2IP NUP210 POLR3G PSMB10 RAC2 SOD2 SPTLC2 STK17A TLR3 TMOD3 TRAF3IP3 TRIM21 TTC39A UGCG YKT6
Column: NIHMS492171-supplement-1.pdf-15-LCP1
Caption: with the IL-17-regulated pathway (Guttman-Yassky et al., 2008), and quantitative RT-PCR confirmed this relationship (**Supplementary Figure 1**)

Genes (35): ACE2 APBA2 ATXN3 CD14 CD79A DERL1 FOXE1 GGH GOSR2 HMGA2 IFNAR2 IGL IL10RA JPT1 MAP2 MICB MPZL1 MYO5A NEFL NPL PCLAF PRDM1 PTPN7 PVRIG RFX5 RHOF SHFL SKAP1 SLAMF8 SLC2A3 SMC4 SQLE SYK TOX WASHC4
Column: NIHMS492171-supplement-1.pdf-16-DKK1
Caption: with the IL-17-regulated pathway (Guttman-Yassky et al., 2008), and quantitative RT-PCR confirmed this relationship (**Supplementary Figure 1**)

Genes (33): CASP10 CD22 CDKN3 CTSS DAB2 ENTPD1 GIMAP4 GPR4 HBEGF HSPA4 IFITM1 IL12RB2 IPCEF1 ITCH KLK10 LAP3 LMNB1 MOB1A NCAPH2 PDPN PILRA PLAUR PRRC1 SERPINB1 SIDT1 SLCO5A1 STAT4 TBX21 TM9SF4 TMPRSS4 TNFSF9 UBFD1 VCAM1
Column: NIHMS492171-supplement-1.pdf-17-SELPLG
Caption: with the IL-17-regulated pathway (Guttman-Yassky et al., 2008), and quantitative RT-PCR confirmed this relationship (**Supplementary Figure 1**)

Genes (33): ADAM28 ADORA3 ATP13A3 ATP6V0E1 BTN3A2 BUB1 CD36 CDK1 CENPE CFLAR DAB2 DUSP5 EPHB2 FAS FETUB GABPB1 HCLS1 ITGA6 KIF5B M6PR MALT1 MAP4K1 MELK MGAT4A MKI67 MPZL2 NAPG PARP11 SLC2A1 VAV1 WASHC4 WDR1 ZC3H12A
Column: NIHMS492171-supplement-1.pdf-18-CASP1
Caption: with the IL-17-regulated pathway (Guttman-Yassky et al., 2008), and quantitative RT-PCR confirmed this relationship (**Supplementary Figure 1**)

Genes (38): ANGPT2 APOL2 BAX BCL2L14 BORA CD52 CFLAR CTPS1 DOCK10 FCGR2A FKBP11 GCNT1 GINS3 GLS GM2A H2AC11 HCK HK2 IFIH1 KCNJ15 KLRD1 MCL1 MME PARP8 PHTF1 PLBD1 PTBP3 RC3H2 RESF1 SERPINB13 SHFL TAP2 TLE3 TNFRSF1B TOP1 TRAF1 UBE2H UBE2N
Column: NIHMS492171-supplement-1.pdf-19-Unnamed_0
Caption: with the IL-17-regulated pathway (Guttman-Yassky et al., 2008), and quantitative RT-PCR confirmed this relationship (**Supplementary Figure 1**)

Genes (38): ABRAXAS2 ARHGAP25 CD40 CD52 CDC25B COL4A1 CTSC CYFIP2 DDA1 DSG3 E2F3 FGFBP1 GART GM2A GPR39 GPSM3 H2AC6 HUS1 KCTD14 LPXN MALT1 N4BP1 NAMPT NSD2 NUP210 PRKAR1A PRSS23 SIGLEC1 SLA SLC2A3 SQLE TAP1 TCN2 TNFRSF12A TNFSF10 TYROBP UBE2H WARS1
Column: NIHMS492171-supplement-1.pdf-20-HSPH1
Caption: with the IL-17-regulated pathway (Guttman-Yassky et al., 2008), and quantitative RT-PCR confirmed this relationship (**Supplementary Figure 1**)

Genes (36): ADAM8 CASP1 CCNB1 CCND2 CD300A CD47 CEP43 CREM CYFIP2 DENND2D DUSP3 FAS FETUB FGR GK HBEGF ID1 IDH3A IGFBP2 KCTD14 LAPTM5 LPIN2 MR1 NADK NCOA3 ORAI2 PTBP3 SAT1 SERPINB1 SLC16A3 SLC7A5 SMOX SOCS3 SRPK1 STIMATE TRIM5
Column: NIHMS492171-supplement-1.pdf-21-BLNK
Caption: with the IL-17-regulated pathway (Guttman-Yassky et al., 2008), and quantitative RT-PCR confirmed this relationship (**Supplementary Figure 1**)

Genes (36): ABLIM1 ACAP1 ACP5 ATP6V0E1 CCR2 CD24 ELF1 FUT4 IFI16 IL4R IVL KIF20A KIF2A LARP4 LEPROTL1 LRP8 LY9 MFAP3 MTTP MYD88 NCBP1 NCOR2 PCNX1 PEX13 PICALM PUDP RAB31 RAB8B SLC11A1 STAT3 STK17A SULF1 TASL TBXA2R TWF1 UBE2G2
Column: NIHMS492171-supplement-1.pdf-22-OVOL1
Caption: with the IL-17-regulated pathway (Guttman-Yassky et al., 2008), and quantitative RT-PCR confirmed this relationship (**Supplementary Figure 1**)

Genes (37): ABCG1 APOB ARHGAP15 CALR CD72 CD84 CEPT1 CSNK2A1 DDX18 DOK2 FSCN1 H2BC5 HMOX1 HOMER3 ICAM1 IFI16 INPP4A KRT17 LY6E LYZ MDFI MRPL42 NCAPG NEFL PDSS1 PILRA PITPNC1 PPIF PRRC2C RASGRP1 RGS16 SPI1 SS18 SSR1 TANK ULBP2 VRK2
Column: NIHMS492171-supplement-1.pdf-23-FAIM3
Caption: with the IL-17-regulated pathway (Guttman-Yassky et al., 2008), and quantitative RT-PCR confirmed this relationship (**Supplementary Figure 1**)

Genes (38): ABCA12 AIF1 ARF3 ARHGAP22 ATG5 CD226 CDK12 DNASE1L3 E2F3 EPHA2 FABP5 FCN1 FMNL1 FZD5 GK GLRX H2BC5 HLA-F HSPA4L KCNE4 NCAPG NCOA3 PDXK PHTF1 PLAGL2 PPP1R16B RASGRP3 RBMS2 SERPINB8 SIGLEC1 SIX2 SKIL STAM2 STX17 TNFAIP3 TREX2 VAMP3 VSNL1
Column: NIHMS492171-supplement-1.pdf-24-SS18
Caption: with the IL-17-regulated pathway (Guttman-Yassky et al., 2008), and quantitative RT-PCR confirmed this relationship (**Supplementary Figure 1**)

Genes (38): ABCG1 ADAM23 ATF7IP ATP10B CFLAR CSNK2A1 CTSL DUSP6 ELK4 FLVCR2 GALNT2 GLIPR1 HLA-B HSPH1 IVD KLHDC10 KLK12 KLK8 LIMD2 MAP9 MEAK7 NAT1 NOLC1 NRBF2 NUP210 PLAU PPP2R1B PSMB8 RAD51 SAR1B SLC20A1 SSR1 STK17A TMBIM6 TMEM176B TNFRSF9 TRAM1 WAS
Column: NIHMS492171-supplement-1.pdf-25-TXN
Caption: with the IL-17-regulated pathway (Guttman-Yassky et al., 2008), and quantitative RT-PCR confirmed this relationship (**Supplementary Figure 1**)

Genes (36): ADAM12 APOL3 ATP6V1C1 BBX CALML3 CCL7 CREM DESI1 ENTPD1 ERLIN1 FAS GINS3 H2BC9 HTATIP2 IGFLR1 IL13RA1 INPP5D LYPD1 MAPK14 MTMR3 MXD1 NDRG4 ODC1 PLAUR PSME2 RAB31 RAC2 RALA RBMS2 SAR1A SLC16A1 STEAP1 TLR4 TMPRSS3 TNFSF10 ZNF202
Column: NIHMS492171-supplement-1.pdf-26-HLA-G
Caption: with the IL-17-regulated pathway (Guttman-Yassky et al., 2008), and quantitative RT-PCR confirmed this relationship (**Supplementary Figure 1**)

Genes (37): ACOT11 ADA2 ARRB2 BIRC5 BMP2K C1GALT1 CALR CBFB CD24 CKAP4 DDI2 DIPK1A DISC1 EIF5 FERRY3 GLRX3 HLA-B HSPA13 KRT17 KRT24 LDLR LRRC20 MIIP NRIP3 NRP2 PML PTAFR RMND5A STC1 STK4 THY1 TMEM176A TRIM38 TSLIG2 USP10 WDR77 XPO4
Column: NIHMS492171-supplement-1.pdf-27-TRAM1
Caption: with the IL-17-regulated pathway (Guttman-Yassky et al., 2008), and quantitative RT-PCR confirmed this relationship (**Supplementary Figure 1**)

Genes (36): AKIRIN2 ANGPT1 ARG1 BCAP29 CDC42 CFLAR DCAF7 DCLRE1B DFFA DPAGT1 EHD1 ERO1A GK3 GLTP GRB2 KPNA2 MAP2K4 MEF2C MIEF1 MYO1E PAPSS2 PDE4B PHLDA2 PLCG2 PRND PTP4A1 RNMT SBNO1 SMARCA5 SYNCRIP TDP1 TRAF3 UCP2 VAMP4 ZNF557 ZNF562
Column: NIHMS492171-supplement-1.pdf-28-ZWILCH
Caption: with the IL-17-regulated pathway (Guttman-Yassky et al., 2008), and quantitative RT-PCR confirmed this relationship (**Supplementary Figure 1**)

Genes (36): AIF1 APPBP2 BAP1 BATF3 CCNB2 DMXL2 FBXW4 FLNB FZD1 GGCX GMFG HDGFL3 ITGB2 LINS1 MAN1A2 MED8 MXRA7 NOP53 PBX3 PNPLA4 PPP1R2 PSME4 RAD51AP1 RHOT1 SEPTIN6 SFXN1 SPATA6 SRR STC2 SYNCRIP TCEAL2 UBE2S UCK2 WWP2 ZKSCAN1 ZNF267
Column: NIHMS492171-supplement-1.pdf-29-MTHFD2
Caption: with the IL-17-regulated pathway (Guttman-Yassky et al., 2008), and quantitative RT-PCR confirmed this relationship (**Supplementary Figure 1**)

Genes (36): ALDH6A1 ASAP3 ATG2B ATG5 BAHD1 CA12 CLCC1 COL5A3 CYP4F3 EPHX1 GABARAPL1 HLCS KCTD13 KDM4B LDLRAD4 LPAR1 MAB21L4 MAP1B MED12 MRC2 NFATC3 NUPR1 PAK3 PDZRN4 PEBP1 PLIN2 RBM3 RBPMS RPS8 RTL8A SPACA9 SZT2 TMEM70 TP53AIP1 TSPYL5 WEE1
Column: NIHMS492171-supplement-1.pdf-30-TMEM180
Caption: with the IL-17-regulated pathway (Guttman-Yassky et al., 2008), and quantitative RT-PCR confirmed this relationship (**Supplementary Figure 1**)

Genes (39): ARHGAP33 BGN BLVRB C5 CCNB1IP1 CEP68 CERK CHD3 CLMN CYP3A4 DEPTOR DNAJB2 DYNC2H1 FBXO9 FNBP1L GAL3ST4 H2AZ2 HSPG2 ITPR2 KCNJ13 LETMD1 LPAR2 MED12 MPST NIPBL PHF7 POSTN PRKAG2 RAB33B RAPGEF4 SIK2 TMEM134 TPH1 UQCC1 URGCP WBP2 ZNF133 ZNF606 ZNF629
Column: NIHMS492171-supplement-1.pdf-31-SSX2IP
Caption: with the IL-17-regulated pathway (Guttman-Yassky et al., 2008), and quantitative RT-PCR confirmed this relationship (**Supplementary Figure 1**)

Genes (34): ALDOC ATP6V1B1 BTBD3 CADM1 CSAD CTNNA1 CYTH2 DIXDC1 EPB41L4A EZH1 F13A1 GAS2L1 GAS6 GPHN GPLD1 HEBP1 LMCD1 MDH2 MED13L MEIS1 MT1X NENF NFIB NME3 NSMF RAPGEF5 RECK SLC35D1 SPEG SPTAN1 TESK1 TRAPPC12 TRIM2 XK
Column: NIHMS492171-supplement-1.pdf-32-MRPS14
Caption: with the IL-17-regulated pathway (Guttman-Yassky et al., 2008), and quantitative RT-PCR confirmed this relationship (**Supplementary Figure 1**)

Genes (35): ABCC3 APOE ARHGAP32 BCL6 CAMK2G COL8A2 DIDO1 FAXDC2 GLI3 H2AZ2 IFT25 IGFBP5 IL18BP INTS15 KCNN4 LZTFL1 MGP MT4 MTHFD2L NOTCH4 NYNRIN OTUD3 PEX3 PHYH PRSS16 RUSC2 SEMA4C SFPQ SMTN SPINK1 SYNE2 TFAP2B TP53AIP1 TPCN1 TRIM66
Column: NIHMS492171-supplement-1.pdf-33-FOXN3
Caption: with the IL-17-regulated pathway (Guttman-Yassky et al., 2008), and quantitative RT-PCR confirmed this relationship (**Supplementary Figure 1**)

Genes (36): ARB2A ASAP2 COL16A1 COX7A1 DENND4C DGCR8 DST DYNC2LI1 E4F1 EGFR EXOC7 GAS1 GULP1 HAUS4 HSPA2 ID4 ITM2A ITSN1 KAT2A KMT2A LAMA2 LRIG1 MED13L PHLDB1 PINK1 PLPP3 PRDX2 PRELP SH3BP4 SIRT2 SLC22A5 SLC29A1 TTC3 ZNF263 ZNF500 ZNF682
Column: NIHMS492171-supplement-1.pdf-34-MVK
Caption: with the IL-17-regulated pathway (Guttman-Yassky et al., 2008), and quantitative RT-PCR confirmed this relationship (**Supplementary Figure 1**)

Genes (36): AR ASMTL ATP6V0E2 CAMK2G CHPT1 DCAF1 DCN DMD EML2 FKTN GATA2 GPM6B IRS2 ITM2A KLHL27 LAMA2 LGR4 MAN1B1 MARK4 MATN4 MID2 MLXIP NUBPL POMT1 PRKCA PRKCZ PRPF6 RPS28 RTN2 SLC16A5 SLC25A4 SPARC TCF7L2 THBS3 TPSAB1 UNC119B
Column: NIHMS492171-supplement-1.pdf-35-C9orf125
Caption: with the IL-17-regulated pathway (Guttman-Yassky et al., 2008), and quantitative RT-PCR confirmed this relationship (**Supplementary Figure 1**)

Genes (36): AKAP1 ARHGAP32 ARHGEF12 C3orf18 CAPN3 CASKIN2 CXCL14 CYP3A7 FAM174B FAM50B FGFR1 FGGY GALNT12 GREB1 GSTM1 LYRM9 MAP2K5 MYO15B MYO9A MYRIP MZF1 NCKIPSD NPR3 PID1 PKIA PTPRF SMARCA1 SOD3 SOX13 SPG7 SPINT1 SPON2 SYNC THSD7A TIMP3 TRIM2
Column: NIHMS492171-supplement-1.pdf-36-ABCA8
Caption: with the IL-17-regulated pathway (Guttman-Yassky et al., 2008), and quantitative RT-PCR confirmed this relationship (**Supplementary Figure 1**)

Genes (36): ACTR3B ADIRF ATXN10 CAPN3 CBX7 CLEC3B DOCK6 FAM168B ITGBL1 KLK1 KYAT1 LIMS2 MMUT NINJ1 NPHP4 NUMA1 PACS2 PADI2 PEX11A PIGC RYR3 SAP18 SEMA5A SETMAR SLC48A1 SMARCC2 SMIM7 SRGAP2 ST6GALNAC2 STXBP1 TNFRSF25 VAMP2 WDR47 ZFP30 ZNF280D ZNF324
Column: NIHMS492171-supplement-1.pdf-37-GSTM1
Caption: with the IL-17-regulated pathway (Guttman-Yassky et al., 2008), and quantitative RT-PCR confirmed this relationship (**Supplementary Figure 1**)

Genes (37): ANAPC2 BBIP1 CCHCR1 CDH19 DCAF8 DDAH2 EFS EGFR EZH1 FAM193B FBLN5 FBXO21 GATAD1 GLS2 HILPDA HOOK2 ITPR2 ITPR3 KLF9 MAP1A MAPK8IP3 MOSPD3 MXD4 NUDT13 P4HTM PEMT PHGDH PHKB PLXNA3 PPM1H RETREG1 ROR1 SCARA3 SENP6 SSBP2 TTC21B TULP3
Column: NIHMS492171-supplement-1.pdf-38-HTT
Caption: with the IL-17-regulated pathway (Guttman-Yassky et al., 2008), and quantitative RT-PCR confirmed this relationship (**Supplementary Figure 1**)

Genes (35): ABTB2 AGPAT1 ALDH6A1 ARID1A CTNND1 DBN1 DDR1 ECI1 ERBB3 FAM117A FZD7 GSN GTF2IRD1 HAUS7 IL1R2 INPP5A IRS2 L1CAM MAOA MFAP3L MZF1 NECTIN1 NGDN NOTCH3 PKP2 PTPN21 RASSF7 REPS1 SDC2 SGCA SYNGR1 TFPI TPSAB1 TRPV6 XRCC1
Column: NIHMS492171-supplement-1.pdf-39-ZNF304
Caption: with the IL-17-regulated pathway (Guttman-Yassky et al., 2008), and quantitative RT-PCR confirmed this relationship (**Supplementary Figure 1**)

Genes (37): ACVR1B ADCK2 ANOS1 APOOL BCKDHA BGN BMP7 C2orf68 CCHCR1 CLEC5A CPA3 DBN1 DMD DNAJC4 FAHD2A FAM13A FARP2 FGFR2 FOXO1 GAS7 JRK LTBP3 NQO2 NTRK2 OVGP1 PAN2 PCSK5 R3HCC1 RAI14 SIPA1L1 SLC67A1 SPATA7 SPTBN1 SSPN TAF1C TRPC1 VAMP2
Column: NIHMS492171-supplement-1.pdf-40-ZFP112
Caption: with the IL-17-regulated pathway (Guttman-Yassky et al., 2008), and quantitative RT-PCR confirmed this relationship (**Supplementary Figure 1**)

Genes (33): ABHD6 ALAD ALOX12 ANK3 BRD4 CENPT CFD COL17A1 CPQ CSRP1 CST6 DALRD3 DAPK2 EEF1AKMT3 EFNB2 ESR1 GCSH GSTM5 H2AJ IDUA NFIB NOL3 PGRMC2 PPP1R12B RAB40B RASSF9 SATB2 TMEM47 TPSAB1 URI1 USP21 ZHX3 ZNF268
Column: NIHMS492171-supplement-1.pdf-41-CCND1
Caption: with the IL-17-regulated pathway (Guttman-Yassky et al., 2008), and quantitative RT-PCR confirmed this relationship (**Supplementary Figure 1**)

Genes (36): ALMS1 ASB1 ASPN BEX4 BHLHE41 CERS6 CIZ1 DCAF15 DOP1A ELAPOR1 EMC3 ENGASE EVPL FAM107A FAXDC2 FBLN1 FXYD1 HCFC1R1 HSD17B8 KANK2 LAMA2 LCAT LDAF1 NCAM1 NPTX2 PNPLA4 POLE PPP1R3C PRKD1 RELN SALL2 SNCA SYNM TPSB2 VTCN1 WWOX
Column: NIHMS492171-supplement-1.pdf-42-IP6K2
Caption: with the IL-17-regulated pathway (Guttman-Yassky et al., 2008), and quantitative RT-PCR confirmed this relationship (**Supplementary Figure 1**)

Genes (37): ABCA5 ASMTL C1orf35 CIZ1 COL4A5 CRYM DCLK1 DCUN1D2 DDR1 DOCK1 EFNA3 EFNB2 ELMO3 FAM13A FAM20B GSTM2 IGFBP5 IGFBP7 JAG2 MAST2 MIPEP NEO1 NME4 PCSK1N PDE9A PIGZ REEP1 SCAP SGCG SLC29A1 SMTN SORBS2 TCF7L2 TGFB1I1 TMEM254 WFDC1 ZNF573
Column: NIHMS492171-supplement-1.pdf-43-NOV
Caption: with the IL-17-regulated pathway (Guttman-Yassky et al., 2008), and quantitative RT-PCR confirmed this relationship (**Supplementary Figure 1**)

Genes (35): ABHD5 ABHD6 ALDH1A2 ANO1 CNKSR1 CNTNAP3B CSTPP1 DDAH2 DDR1 DPYSL3 EN1 EPB41L4B EPHX2 FARP1 FGFR3 FZD10 HCFC1R1 HOXA10 ID4 JAG2 NEIL1 NRN1 PDZD2 PTOV1 RAPGEF3 RCAN2 RTN1 SEMA3B SPTAN1 SSBP2 TBC1D22A TMEM47 TSKU WLS ZBTB3
Column: NIHMS492171-supplement-1.pdf-44-SLCO3A1
Caption: with the IL-17-regulated pathway (Guttman-Yassky et al., 2008), and quantitative RT-PCR confirmed this relationship (**Supplementary Figure 1**)

Genes (37): ALDH3A1 ARHGEF5 CALD1 CAMTA1 CAPN3 CD34 CYP26B1 DCAF1 FAM13A FAM86B1 GABARAPL1 GPD1L INHBB LAMA5 LAMB2 MAL MT1X NFIB NFIC PDCD4 PTGS1 PXMP2 RASL12 RHBDF1 RHOBTB3 RUNX1T1 SCNN1B SORBS1 SOSTDC1 SPAG16 TACC2 TCF7L2 THRA TSC2 UQCRC1 ZBTB22 ZNF395
Column: NIHMS492171-supplement-1.pdf-45-GIPC2
Caption: with the IL-17-regulated pathway (Guttman-Yassky et al., 2008), and quantitative RT-PCR confirmed this relationship (**Supplementary Figure 1**)

Genes (32): AACS AAMDC ABHD6 ALMS1 AMT APOM ARHGAP44 CBX5 CERS4 CERS6 DIS3 EFS FAHD2A FAM149A FGFR2 GPRIN2 IL11RA IRX5 ISOC1 MAN1B1 MECP2 PCDH7 PDCD6 PPP1R13L PTPN21 SVIL TBC1D16 TBC1D17 TCFL5 TJP3 TMEM97 TNS2
Column: NIHMS492171-supplement-1.pdf-46-CACNB2
Caption: with the IL-17-regulated pathway (Guttman-Yassky et al., 2008), and quantitative RT-PCR confirmed this relationship (**Supplementary Figure 1**)

Genes (36): ANKRD6 AQP9 BBS1 BEAN1 CFAP69 CLASP2 COL7A1 DCHS1 DDAH2 DLK2 DSG2 DYNC1I1 EFHD1 EFNA1 EML1 GCHFR HDC HIRIP3 ING4 LSS MCF2L MPPE1 MYCL POLRMT RAPGEFL1 RETREG1 RNF24 RPL15 RPL31 S100B SEMA3G SEPTIN7 STAC TLCD3A TPM2 UBE2I
Column: NIHMS492171-supplement-1.pdf-47-ARHGEF40
Caption: with the IL-17-regulated pathway (Guttman-Yassky et al., 2008), and quantitative RT-PCR confirmed this relationship (**Supplementary Figure 1**)

Genes (28): ASS1 BMP2 C8orf33 DDR1 GEMIN4 GLRB HACL2 ITPR2 KCNK5 MAGI2 MAN2A2 OLFML2A PARD3 PARVA PMEL PPP3R1 RRAGD SCEL SERHL2 SLC2A4RG SLC6A2 STXBP6 TCAF1 TECPR2 TRPC1 VPS13D ZFYVE21 ZNF34
Column: NIHMS492171-supplement-1.pdf-48-SAP18
Caption: with the IL-17-regulated pathway (Guttman-Yassky et al., 2008), and quantitative RT-PCR confirmed this relationship (**Supplementary Figure 1**)

Genes (36): AHNAK2 ANKH ARHGEF28 ASMTL ATRN BCKDHB C14orf93 CKB CORO2B CRIP1 EFHC1 ELN EMP1 ERLIN2 FBP1 FRZB FXYD6 FZD7 GAP43 GEMIN4 GOLGB1 HES1 HSPA12A KCNK7 LYVE1 MYL9 PER1 RALGPS1 RTL5 SCARB1 SERPINA5 SNX1 SPTBN2 TLE1 XAB2 ZNF133
Column: NIHMS492171-supplement-1.pdf-49-HMGCL
Caption: with the IL-17-regulated pathway (Guttman-Yassky et al., 2008), and quantitative RT-PCR confirmed this relationship (**Supplementary Figure 1**)

Genes (35): ABCA3 ABHD11 ARHGEF10 BMP2 CREB5 CRYBG2 CTSF DBP DIRAS3 ECPAS EFNA5 EXPH5 GSTM3 HLF HOXB7 ISYNA1 MAP3K6 MID1 N4BP2L2 OSR2 PALM PDK2 PDLIM4 PER1 PTPRF SDC2 SF3A2 SH3PXD2A SPATA20 SPTAN1 SYN2 TENM1 TESK2 TGFBR3 YIPF3
Column: NIHMS492171-supplement-1.pdf-50-PCBD1
Caption: with the IL-17-regulated pathway (Guttman-Yassky et al., 2008), and quantitative RT-PCR confirmed this relationship (**Supplementary Figure 1**)

Genes (35): ABCA6 ADGRA3 AHDC1 ANG BCAR3 BCAT2 CIZ1 COL7A1 CYBRD1 DLG2 ECHDC3 EPHB3 F10 FGFR2 FMO5 GPRASP1 IL37 LDOC1 MCF2L P2RX1 PKD1 PPOX PSD3 PTCH1 R3HCC1 RNF43 SLC25A17 SLC27A6 SLIT3 SMARCA1 SYT17 TPD52 TYRP1 ULK2 ZNF177
Column: NIHMS492171-supplement-1.pdf-51-AGR2
Caption: with the IL-17-regulated pathway (Guttman-Yassky et al., 2008), and quantitative RT-PCR confirmed this relationship (**Supplementary Figure 1**)

Genes (35): AAMDC ADGRL3 AGBL5 ALDH3A2 ARAP2 CFH CNGA1 CRAT CRIP2 CTDSPL DDAH1 EFHC2 EFNA4 FBLN1 FRMD4A GATA3 GPR143 GULP1 H6PD ITGB5 LRP5 MATN2 MEGF6 MFAP4 MFAP5 MST1R NANOG NAP1L2 NAP1L3 NHLH2 PRG2 SCGB2A2 SELENBP1 TNFRSF25 WDR19
Column: NIHMS492171-supplement-1.pdf-52-CRY2
Caption: with the IL-17-regulated pathway (Guttman-Yassky et al., 2008), and quantitative RT-PCR confirmed this relationship (**Supplementary Figure 1**)

Genes (34): ACSF2 ACTC1 AGTR1 ASPA C1orf115 C7 CES1 COL11A1 ELANE FBLN1 FRZB GATM H3-3B ITGB1BP1 L3MBTL1 MYEF2 MYOC NCALD NPFF OMD PARD3 PLAAT1 PLCB4 PLXNA2 PURA RUSF1 SERHL2 SLC14A1 SLC43A1 SUN1 SYBU TCF7L1 TMEM255A VIPR1
Column: NIHMS492171-supplement-1.pdf-53-GATM
Caption: with the IL-17-regulated pathway (Guttman-Yassky et al., 2008), and quantitative RT-PCR confirmed this relationship (**Supplementary Figure 1**)

Genes (35): ACADL ACOX2 ACSBG1 AGTR1 ARHGEF10 ARHGEF26 CD1E CDC42BPB CLDN10 CPZ DMTN EFNB3 GATA3 GRB14 HOXB7 IFT122 LEPR MATCAP2 MIPEP MYH11 NT5DC2 PDGFRL POMZP3 PRSS12 PSD3 RAB2A RAI2 RETREG1 RYR1 SLC12A2 SNCA TCEA2 TNFRSF25 TPPP3 ZSCAN18
Column: NIHMS492171-supplement-1.pdf-54-EPN2
Caption: with the IL-17-regulated pathway (Guttman-Yassky et al., 2008), and quantitative RT-PCR confirmed this relationship (**Supplementary Figure 1**)

Genes (38): ADGRL3 AGAP1 ANGPTL7 ATP6V0A4 BAMBI BTC CCN5 CHL1 CMA1 CYP3A5 EMX2 EPHB6 ESRRG FA2H FAM234B GPC1 HLF HOXA5 MACROD1 MBP MFAP5 NFIC OMD PPARGC1A RERGL RNF128 RNF24 SDC2 SLC6A8 STAR STUM TENM4 TLE2 TNFRSF25 VPS13D WEE1 WNT4 YBX2
Column: NIHMS492171-supplement-1.pdf-55-CTNNBIP1
Caption: with the IL-17-regulated pathway (Guttman-Yassky et al., 2008), and quantitative RT-PCR confirmed this relationship (**Supplementary Figure 1**)

Genes (35): AHNAK ALDH3A2 AQP5 C14orf132 C2orf68 CRAT CYP39A1 CYP3A5 DNM1 FAM149A HLF HOXA10 HOXC6 ID4 KIT KRT18 KRT7 LIN7B LMOD1 MLANA MLPH MMP27 MSMB MST1 NR3C2 OBSL1 PAIP2B PATJ PELI2 PLCB4 PLP1 PRODH PRR15L TNXB TRAPPC6A
Column: NIHMS492171-supplement-1.pdf-56-FGFR2
Caption: with the IL-17-regulated pathway (Guttman-Yassky et al., 2008), and quantitative RT-PCR confirmed this relationship (**Supplementary Figure 1**)

Genes (35): ACP6 ACTG2 CA6 COL21A1 CRISP3 CTSG CYP4B1 CYP4F12 DKK2 EPCAM FCER1A GATA3 LAMC3 LHX2 LRP4 LRRC17 LTBP4 MAPT MCOLN3 MMP28 MST1 MYH11 MYH14 NFIB OBSL1 PCSK2 PDLIM4 PIP PON3 RNASE4 SOX10 SYNGR1 TNNI2 ZNF273 ZNF395
Column: NIHMS492171-supplement-1.pdf-57-DCT
Caption: with the IL-17-regulated pathway (Guttman-Yassky et al., 2008), and quantitative RT-PCR confirmed this relationship (**Supplementary Figure 1**)

Genes (34): AGFG2 C1orf21 CD1C CHP2 COCH DCT ENTREP1 FHOD3 GDPD2 GSTA3 HMGCS2 HOXA9 HOXC10 HSD11B1 HSD11B2 IL20RA KRT15 KRT19 MLANA MSMB MUC7 OCA2 PCSK2 PEG3 PLLP POU2F3 SCGB1D2 SLC18A2 SLC47A1 TLE2 TYR UST ZBTB16 ZDHHC11
Column: NIHMS492171-supplement-1.pdf-58-HPGDS
Caption: with the IL-17-regulated pathway (Guttman-Yassky et al., 2008), and quantitative RT-PCR confirmed this relationship (**Supplementary Figure 1**)

Genes (21): ADCY2 BCHE CCL27 CD1A CD207 CDHR1 CLDN8 DCT FABP7 FCGBP HLA-DQB2 KRT31 LAMB4 LGR5 PAMR1 PCP4 PHYHIP PIK3C2G SCGB2A1 TSPAN8 WIF1
Column: NIHMS492171-supplement-1.pdf-59-TFAP2B
Caption: with the IL-17-regulated pathway (Guttman-Yassky et al., 2008), and quantitative RT-PCR confirmed this relationship (**Supplementary Figure 1**)

Paper: PMC3858414
